Paper: PMC9745782
Gene lists read by software from the paper's tables and supplementary files (Rummagene). Names were converted to human gene symbols, whatever the organism studied; row order is not kept.

Column: DataSheet_1.xlsx-CD8T_scSTAR_markers-Supplement_information_1_The_DEGs_of_CD8_T_cells_after_scSTAR; DataSheet_1.xlsx-CD8T_scSTAR_markers-Unnamed_7
Caption: 87 highly expressed genes in scSTAR-C2 and 100 highly expressed genes in scSTAR-C1 ( **Supplementary Table 1**)  Click here for additional data file
Genes (488): ABCA5, ABHD17A, ABI3, ABLIM1, ACOT4, ACSL3, ACSL6, ACTG1, ACTL10, ACTL6A, ACTN1, ADD1, AFF4, AGFG2, AHNAK, AKT3, ALOX5AP, AMMECR1L, ANKMY2, ANKRD10, ANKRD42, ANXA5, AP2A1, ARFGAP3, ARFIP1, ARHGAP12, ARHGAP25, ARHGAP31, ARID1B, ARK2C, ARPC5L, ATG2B, ATP2B1, ATP8A1, ATP8A2, BACH2, BAIAP3, BATF, BAZ2B, BCL3, BCOR, BIRC3, BMPR1A, BMPR2, BOK, BRCA1, BRD2, BTG2, C1orf21, CABIN1, CACNA2D4, CACNB1, CAPN12, CARF, CASP10, CCDC102A, CCDC167, CCDC50, CCL4L2, CCL5, CCND2, CCNT1, CCR9, CD27, CD300A, CD82, CD84, CD8A, CDK11A, CEMIP2, CEP78, CERT1, CHD2, CHD7, CHN2, CHPT1, CHST2, CIC, CISD3, CITED2, CKLF, CLDND1, CLIC3, CLK1, CLSTN3, CLU, CMC1, COLGALT2, COQ7, COQ8B, CORO1B, COTL1, CPEB2, CPNE7, CREB3L2, CSF3R, CSNK1E, CTDNEP1, CTDSP2, CTSC, CUX1, CXCR2, CXCR4, DBNDD2, DCTN4, DDIT4, DENND4C, DNAJB9, DNAJC15, DNAJC9, DOK2, DPEP2, DYNC2H1, DYNC2I1, DYRK1A, DYSF, ECE1, EFHD2, EHBP1L1, EIF2S1, EIF5A2, ELF4, ELL2, ELOA, ELP3, ENPP5, EPS15, ERGIC1, ERN1, ERO1B, ERV3-1, ETV6, EXOC1, EXT2, EZR, FAM114A2, FAM13A, FAM168A, FAM199X, FAM241B, FAS, FASLG, FBLN2, FBXO32, FBXO34, FBXO44, FCGBP, FGD4, FGL2, FGR, FOXP4, FRYL, FXYD7, GARRE1, GAS7, GATA3, GBA2, GBP3, GBP4, GBP5, GCHFR, GFI1, GNAL, GOLM1, GPATCH4, GPR15, GPR171, GPRIN3, GRK5, GSE1, GSN, GSTP1, GTF3C1, GZMA, H1-4, HACD4, HAVCR2, HDAC7, HEATR3, HERC5, HHEX, HLA-DPB1, HPS3, HTT, HYI, ID3, IDH2, IER2, IFI44L, IFITM3, IFNG, IFNGR1, IFT27, IL10RA, IL2RB, INPP4A, INPP5K, IRF2BP2, ITGA5, ITGAX, ITM2A, ITM2C, ITPR2, JAKMIP1, JAKMIP2, JAZF1, KANK3, KAT6B, KCNA3, KIAA0753, KIF19, KLF6, KLHL5, KLRC4, LAG3, LAMP3, LARGE2, LGALS9, LGR6, LIN54, LMNA, LNPEP, LPGAT1, LTB, LTB4R, LYAR, LYST, MAGEE1, MALT1, MAP3K3, MAP9, MAPK1, MAPRE2, MASTL, MBP, MED20, MED21, MGST2, MIB1, MICAL1, MICAL3, MINDY3, MINK1, MLKL, MME, MMP28, MPRIP, MPST, MSL3, MT1E, MT2A, MTSS1, MVB12B, MX2, MXD1, MXRA8, MYADM, MYB, MYO18A, MYO1E, NAMPT, NAP1L2, NCOA2, NDEL1, NECAP1, NEDD4, NFIL3, NFKBIA, NFKBIB, NIBAN1, NIN, NMT2, NPC1, NPRL2, NRIP1, NRROS, NSG1, NT5E, NUMA1, OASL, OPTN, OSBPL7, OXNAD1, P2RY8, PACSIN2, PADI4, PAFAH2, PALLD, PARP15, PARP4, PARVB, PCNT, PDGFB, PDGFRB, PELI2, PGM3, PHF23, PI16, PI4KA, PIK3CB, PIK3CG, PIK3IP1, PIK3R1, PIP4P2, PLAAT3, PLEC, PLEK, PLEKHA5, PLPP2, PLSCR1, POGZ, PPP1R10, PPP2R5C, PRDM1, PRKAR2B, PRMT9, PROK2, PRR5L, PSMA4, PSTPIP2, PTCH1, PTDSS2, PTGDR, PTGER2, PTK2, PTMS, PTPN18, PTPN2, PTPRM, PTS, RAB11FIP5, RAB32, RADX, RALGPS1, RAP1GAP2, RAP2A, RAPGEF5, RASSF2, RBBP8, RBMX2, REL, RETREG1, REV3L, RFX1, RGS10, RHOB, RHOBTB2, RLF, RNF169, RRAS2, S100A11, S100A8, S100A9, S100B, SACS, SASS6, SBK1, SCAMP4, SCNM1, SCP2, SELL, SETBP1, SGMS1, SH2B3, SH2D1A, SH2D1B, SH3BP2, SH3BP5, SHLD3, SIN3B, SLA2, SLAMF1, SLAMF7, SLC2A13, SLCO3A1, SLFN12L, SLU7, SMAD3, SMAD5, SMC4, SMPD3, SOX13, SOX4, SPATS2L, SPECC1, SPRY2, SRGAP2C, SSBP3, SSH3, ST6GALNAC6, STAU2, STK32C, STMN1, SUOX, SUPT5H, SUSD1, SUSD6, SWAP70, SYTL3, SZT2, TAB3, TAGLN2, TBX21, TCF7, TCIRG1, TEC, TERF2, TGFBR3, TGIF1, TIAM1, TIMP1, TLR6, TM4SF19, TM6SF1, TMCC3, TMEM116, TMEM131, TMEM168, TMT1A, TMX3, TMX4, TNFRSF18, TNFRSF1A, TNFRSF4, TNK2, TOB1, TOGARAM2, TOX, TP53BP2, TPST2, TRABD2A, TRAF4, TRAF5, TRAPPC2, TRAT1, TRERF1, TRIM23, TRIM68, TRMT10C, TRMT1L, TSEN54, TSHZ2, TSPOAP1, TTC13, TTC14, TTC16, TTI1, TTLL11, TUBA1B, TUBB4B, TULP4, UBE2H, UBE2K, UBR4, UNC93B1, USP12, USP25, VAV3, VKORC1L1, VPS13D, VPS8, VSIG4, WDFY2, XCL2, ZBTB1, ZDHHC17, ZDHHC18, ZDHHC2, ZEB1, ZFAND5, ZFP36, ZFP36L2, ZMIZ1, ZNF101, ZNF106, ZNF234, ZNF284, ZNF333, ZNF394, ZNF398, ZNF543, ZNF559, ZNF592, ZNF615, ZNF683, ZNRF3, ZSCAN32, ZYX

Column: DataSheet_1.xlsx-CD4T_scSTAR_markers-Supplementary_information_1_The_DEGs_of_CD4_T_cells_after_scSTAR; DataSheet_1.xlsx-CD4T_scSTAR_markers-Unnamed_7
Caption: 87 highly expressed genes in scSTAR-C2 and 100 highly expressed genes in scSTAR-C1 ( **Supplementary Table 1**)  Click here for additional data file
Genes (351): ACBD5, ACIN1, ACTG1, ACTN1, AFF2, AFF3, AGL, AIDA, AKAP9, ALDOA, ANKRD17, ANKRD26, ANKRD36C, ANXA2R, ANXA5, AOAH, ARHGAP32, ARL5B, ARMH1, ASCC3, ATG14, ATP2A2, ATP2A3, ATP6V1F, ATRX, ATXN7L3, BACH2, BAZ1A, BAZ2B, BBX, BCL11B, BCL2L11, BKGD, BPTF, BRWD1, BTBD7, BTN3A1, BZW2, C12orf75, C1orf162, CAMK2D, CAPG, CAPRIN1, CARD8, CBX5, CCDC117, CCL5, CCND2, CCNT2, CCR7, CD63, CD79A, CD84, CD8B, CD96, CDC40, CDC5L, CELA1, CENPK, CEP152, CEP295, CERK, CFLAR, CHD7, CHD9, CIRSR, CLDN5, CLDND1, CLEC2B, CLIC1, CMPK2, CNOT4, CNOT6L, CORO1B, CR2, CREB1, CRIP2, CST3, CST7, CSTB, CTSO, CUX1, DAAM1, DDHD1, DDX31, DDX60L, DENND10, DENND4C, DFFA, DIP2A, DIS3, DMXL1, DNAH6, DNASE1, DNLZ, DOCK2, DPEP2, DYNC1H1, EDAR, EEA1, EEIG1, EFR3A, EIF2AK2, EIF3A, EMP3, EP300, EPHA4, EPHX2, EPRS1, EPSTI1, ESCO1, ETAA1, FAM133B, FAM8A1, FBLN2, FCER1G, FERMT3, FGFBP2, FHIP2A, FRA10AC1, FYB1, G3BP2, GALNT11, GALNT7, GAPDH, GATAD1, GATC, GBP2, GGCT, GIMAP5, GIMAP8, GMCL1, GNE, GPA33, GPATCH2L, GPX4, GSTP1, GTF2F1, GTF2I, GZF1, GZMK, H4C3, HECA, HELZ, HELZ2, HERC5, HERC6, HLA-DPB1, HLA-DRA, HLTF, HNRNPU, HOOK1, HOPX, HRH2, HUWE1, IBTK, ICOS, IFI16, IFIT2, IFITM2, IKZF2, IL4R, INSIG1, IPCEF1, IRF1, IRF7, ITM2A, ITPKB, ITPR2, JPT1, KAT6B, KBTBD2, KDM2A, KIAA0586, KIF5B, KLF3, KLHL6, KLRK1, KMT2C, KMT5A, LAMP3, LBH, LDHA, LPAR6, LY6E, LYST, MAP2K1, MAP3K2, MBD4, MBP, MEF2A, MGAT5, MIA3, MID1IP1, MIS18BP1, MLXIP, MNDA, MPRIP, MRI1, MRPS6, MSL1, MSL3, MTUS1, MYCBP2, MYO1F, MYOM2, N4BP1, N4BP2, NCF1, NDUFB1, NET1, NFE2L2, NIFK, NKG7, NLRC5, NOC3L, NRCAM, NUB1, PARP12, PARP14, PARP15, PARP9, PCM1, PCNX1, PCSK5, PELI2, PHACTR2, PHIP, PI16, PLAC8, PLEK, PLEKHA8, PLSCR1, PNPT1, PPM1K, PPP1CA, PPP1R14B, PPP2R5C, PRF1, PRKCB, PRRC2B, PTBP3, PTPN22, PYHIN1, RAB30, RB1CC1, RBL1, RC3H2, RETREG1, REXO2, RFTN1, RIN3, RNF125, RNF20, RPGR, RPP38, S100A10, S100A11, S100A6, SAMD9, SAMD9L, SATB1, SEC61B, SEC61G, SEC63, SELL, SENP7, SERPINE2, SETD2, SH2D1A, SHMT2, SLAMF6, SLC16A7, SLC44A2, SLC5A3, SLC6A6, SLFN5, SMAD5, SMARCC1, SMC2, SPG11, SRSF6, SSBP3, STAT2, TBC1D4, TCAF2, TENM1, TERF2, THEMIS, THOC2, TIAM1, TIMMDC1, TMA16, TOX, TPR, TRABD2A, TRANK1, TRAPPC8, TRIM22, TRIM56, TRIP12, TSEN15, TSLIG2, TSPAN18, TTN, TXN, TYMP, TYROBP, UBALD2, UBE2E2, UBE2G2, UBE2H, UBE3C, UBR4, UBR5, UBTF, UBXN2A, UCP2, UPF2, UPF3B, URB2, USP10, USP47, UTRN, VASP, VEZT, VPS35, WBP4, WDR12, XAF1, XPC, XRN2, YARS1, YEATS4, YTHDC2, ZBTB44, ZC3H12D, ZDHHC20, ZFR, ZFYVE16, ZKSCAN1, ZMIZ1, ZNF175, ZNF217, ZNF276, ZNF326, ZNF37A, ZNF557, ZNF708, ZNF800, ZNF83

Column: DataSheet_1.xlsx-B_scSTAR_markers-Supplement_information_1_The_DEGs_of_B_cells_after_scSTAR; DataSheet_1.xlsx-B_scSTAR_markers-Unnamed_7
Caption: 87 highly expressed genes in scSTAR-C2 and 100 highly expressed genes in scSTAR-C1 ( **Supplementary Table 1**)  Click here for additional data file
Genes (162): ACTB, ACTG1, ADAM28, AFF3, AHNAK, AIM2, ANKRD36C, ANXA2, AP3B1, APLP2, ARGLU1, ARHGAP17, ARHGAP24, ARMH1, ARPC2, ATP2A3, BACE2, BACH2, BASP1, BCL7A, BDP1, BRD7, BTG1, CAMK2D, CAST, CCDC69, CCND3, CD22, CD24, CD27, CD38, CD40, CD44, CD52, CD72, CD82, CDCA7L, CFL1, CHCHD10, COBLL1, COTL1, CRIP1, CTSH, CTSZ, DBI, DBNDD1, DDX5, DEF8, DEK, E2F5, EEF2, EGR1, EIF2AK3, FCER2, FCMR, FOS, FOXO1, GAPDH, GAPT, GPR183, GRN, H3-3A, H4C3, HLA-DMB, HLA-DPB1, HLA-DRA, HMGN1, HNRNPH1, HNRNPM, HNRNPR, HSP90AB1, HSPA5, HSPA8, HVCN1, IER2, IGLL5, IL4R, IRF1, IRF7, ISG20, ITGB1, ITM2C, JCHAIN, KIAA0040, KLF2, KLF6, LAIR1, LAT2, LBR, LTB, LY86, MACF1, MAP3K8, MARCKS, MARF1, MDM4, MEF2C, MT-ND6, MTDH, MTSS1, MZT2A, NIBAN3, NME2, NUCKS1, PCDH9, PLAC8, PLCL2, PLD4, PLEKHA2, PLPP5, POU2F2, PPIB, PPP1R14A, PRDM2, PREX1, PTPRCAP, RB1, RIOK3, RIPOR2, RNASE6, RPL21, RPL36, RPS2, RPS20, RPS21, S100A10, S100A4, S100A6, SCIMP, SH3BP2, SLC25A6, SLC50A1, SNX22, SNX29, SPIB, SPTBN1, SSPN, STX7, SUB1, TAOK3, TCF4, TCL1A, TKT, TLR10, TMEM123, TMEM154, TMSB10, TMSB4X, TNFRSF13B, TSC22D3, TSPAN13, TSTD1, TUBA1A, TXNIP, UCP2, UTRN, VIM, YBX3, ZCCHC7, ZDHHC21, ZFP36, ZFP36L2

Column: DataSheet_1.xlsx-Myeloid_scSTAR_markers-Supplement_information_1_The_DEGs_of_Myeloid_cells_after_scSTAR
Caption: 87 highly expressed genes in scSTAR-C2 and 100 highly expressed genes in scSTAR-C1 ( **Supplementary Table 1**)  Click here for additional data file
Genes (608): ABHD3, ABI3, ABRACL, ACTB, ADA, ADCY7, ADGRE1, ADGRE2, ADGRE5, ADISSP, AGPAT3, AGTRAP, ALDH1A1, ALOX5, AMD1, AMPD2, ANKHD1, ANKRD13A, ANKRD13D, ANXA1, AP1M1, AP2A1, APH1B, APLP2, APOBEC3A, APOL6, ARAP2, ARHGAP25, ARHGAP4, ARHGDIA, ARHGEF1, ARID1B, ARL4C, ARSA, ASAH1, ATE1, ATF6, ATM, ATP10D, ATP13A1, ATP1A1, ATP2B1, ATP6V0C, ATP6V1F, ATP7A, BATF3, BCAP31, BCL2A1, BCLAF1, BID, BIN2, BLOC1S6, BLVRA, BLVRB, BNIP3L, BOD1L1, BPTF, BRD2, BST1, BTG1, BTK, C11orf21, C12orf57, C19orf38, C1orf162, C5AR1, C9orf78, CACYBP, CALHM6, CALR, CAMK1, CAMK1D, CAP1, CAPG, CARS2, CASP5, CAT, CBFA2T3, CBFB, CCDC32, CCDC57, CCDC88C, CCM2, CCNT1, CCR1, CCT3, CD14, CD300E, CD302, CD4, CD46, CD47, CD52, CD63, CD68, CD79B, CD81, CD86, CD93, CDA, CDC42EP3, CDK9, CDKN1C, CDKN2D, CEBPA, CEBPB, CEBPD, CEBPZ, CFD, CHD9, CHMP1A, CHRAC1, CHST2, CIITA, CIMAP1B, CKB, CLEC2B, CLEC4F, CLEC7A, CLK1, CMIP, CMTM6, CNBP, CNOT4, COTL1, COX17, COX20, COX6C, CPNE1, CPVL, CSF1R, CSF3R, CSTB, CTSA, CTSC, CTSD, CTSL, CUX1, CWF19L2, CX3CR1, CYB5R4, CYBB, CYFIP2, CYP1B1, CYTH1, CYTH4, CYTIP, DDX21, DDX24, DDX3X, DDX60L, DENND3, DENND5A, DGLUCY, DGUOK, DHX37, DIAPH2, DICER1, DMXL2, DNAJA1, DNAJB1, DNASE2, DNPH1, DOCK5, DPM2, DPYD, DRAP1, DTX3L, DUS1L, DUSP1, DUSP11, DUSP5, DUSP6, DYNC1H1, DYNC1LI1, EEF1B2, EHBP1L1, EIF1B, EIF2AK2, EIF4A3, EIF5B, ELF2, EML4, ENY2, EPB41L3, EPSTI1, ERGIC1, ESYT1, EVI2A, EVI2B, EVL, FAM110A, FBRSL1, FCER1G, FCGR2A, FCGR3A, FCN1, FGD3, FGD4, FGR, FKBP15, FLAD1, FMNL2, FOS, FOSB, FOXP1, FPR1, FTH1, G3BP1, GABARAP, GADD45B, GAPDH, GBP2, GCC2, GCH1, GGNBP2, GIMAP4, GLUL, GNA13, GNG2, GNS, GPBAR1, GPI, GRAMD1A, GRK2, GSPT1, GSTO1, H1-4, H2AC6, HCST, HECA, HEG1, HERC5, HES4, HIF1A, HIPK3, HK1, HK3, HLA-DPA1, HLA-DPB1, HLA-DQA1, HLA-DQB1, HLA-DRA, HLA-DRB1, HLA-DRB5, HMG20B, HMGN3, HMOX1, HNRNPA3, HPSE, HSP90AB1, HSP90B1, HSPA1A, HSPA1B, HSPA5, HSPA8, ICAM2, ICAM4, IER5, IFI16, IFI35, IFI44, IFI44L, IFI6, IFIT1, IFIT2, IFIT3, IFITM1, IFITM2, IFITM3, IFNGR1, IGSF6, IKZF1, IL1B, IL21R, IL2RG, IL3RA, INSIG1, INTS6, IRAK3, IRF7, ISG15, IST1, ITGA4, ITGAL, ITGAX, ITGB1, JAK3, JUN, JUND, KCNE3, KDM1B, KDM2A, KIF21B, KLF2, KLF3, KLF4, LAIR1, LAP3, LENG8, LFNG, LILRA1, LILRA5, LILRB1, LILRB2, LNPEP, LPAR6, LPCAT1, LPCAT2, LRP1, LRRC25, LRRK1, LRRK2, LSM10, LST1, LTB, LY6E, LYN, LYNX1, LYPD2, LYZ, MACF1, MAFB, MAN1B1, MAN2B1, MAP3K11, MAPRE2, MARCKS, MARCKSL1, MAST3, MCL1, MEF2C, MEGF9, METRNL, MIDEAS, MIDN, MIF, MINDY2, MKKS, MLST8, MNDA, MRAS, MS4A4A, MS4A6A, MS4A7, MSN, MT-ATP8, MT-CO1, MT-ND4L, MT2A, MTSS1, MX1, MX2, MXD1, MYCBP2, MYD88, MYO9B, MYOF, N4BP2L2, NAAA, NABP1, NAGA, NAMPT, NAP1L1, NBEAL2, NBPF14, NCF1, NDFIP1, NDUFA11, NEDD9, NEURL1, NFATC1, NFE2, NFKBIA, NFKBIZ, NINJ1, NIPBL, NMI, NNT, NOP58, NR1D2, NR4A1, NUCLEOLIN, NUP214, OAS1, OAS2, OAS3, OGFRL1, OTULIN, P2RX1, PAG1, PAPSS2, PARP14, PARP9, PCMTD1, PDCD5, PDLIM5, PEA15, PECAM1, PFN1, PGD, PGLYRP2, PHACTR4, PHF11, PHF19, PHF20L1, PHPT1, PHTF2, PIBF1, PIK3AP1, PIK3CD, PIK3CG, PILRA, PLAAT4, PLAC8, PLAUR, PLD4, PLEC, PLEKHO1, PLSCR1, PLXNB2, POU2F2, PPIA, PPM1G, PPM1N, PPP1R10, PPP4R3A, PPP6R1, PRMT2IP, PRPF40A, PRR14L, PRRC2C, PSMB9, PSME2, PTCH2, PTGER4, PTPRE, PTPRJ, QSOX1, RABGAP1L, RAP1GAP2, RAPGEF1, RARA, RARS1, RASA1, RASA3, RASAL3, RASGEF1B, RASGRP2, RBP7, RCOR1, REPS1, RFTN1, RGS2, RHOB, RHOC, RHOF, RIGI, RIPOR2, RNASE6, RNF144B, RNF149, RNF213, RPL7, RPP21, RPS4Y1, RPS6KB2, RRAS, RRBP1, RUNX3, S100A10, S100A12, S100A4, S100A8, S100A9, SAMD9L, SAMSN1, SARAF, SASH3, SAT1, SAXO6, SCAF4, SCIMP, SCRN1, SEC14L1, SEC24B, SECTM1, SELPLG, SERPINB9, SH2B3, SH2D1B, SH2D3C, SH3BGRL, SH3BP2, SHISA5, SIGLEC1, SIGLEC10, SIGLEC9, SKIL, SLA, SLC12A9, SLC1A5, SLC25A37, SLC25A5, SLC25A6, SLC2A6, SLC35A3, SLC35E3, SLC35F5, SLC43A2, SLC44A2, SLC8A1, SLFN5, SMAD2, SMCHD1, SNED1, SNW1, SNX10, SNX9, SP110, SP140L, SPATA6, SPN, SPRED1, SQSTM1, SRBD1, SRRM1, SSH2, ST13, ST6GAL1, STAT1, STAT2, STIM2, STIP1, STK10, STK17B, STK24, STK38, SUN2, SVIL, SYNGR2, SYTL1, TAOK3, TBC1D8, TCF7L2, TES, TESC, THRAP3, TIMP1, TJP2, TK2, TMC6, TMEM123, TMEM154, TMEM176A, TMEM205, TMEM268, TNFSF10, TOR1AIP1, TPPP3, TRA2B, TRIM22, TRIM69, TRIO, TRPV2, TSC22D3, TSPAN14, TSPO, TTC14, TTC9C, TUBA1A, TUBA1B, U2AF2, UBASH3B, UBE2L6, UBN1, UBQLN2, UCP2, ULK2, USP15, USP32, UTRN, VAMP5, VASP, VCAN, VMO1, VPS35, VPS53, WARS1, WSB1, XAF1, YBX1, YPEL2, ZBTB7A, ZC3H13, ZEB2, ZFAND3, ZFAND5, ZFP36, ZFP36L1, ZFP36L2, ZMIZ1, ZNF106, ZNF207, ZNF652, ZNF703, ZNF706, ZNF800

Column: DataSheet_1.xlsx-Myeloid_scSTAR_markers-Unnamed_7
Caption: 87 highly expressed genes in scSTAR-C2 and 100 highly expressed genes in scSTAR-C1 ( **Supplementary Table 1**)  Click here for additional data file
Genes (607): ABHD3, ABI3, ABRACL, ACTB, ADA, ADCY7, ADGRE1, ADGRE2, ADGRE5, ADISSP, AGPAT3, AGTRAP, ALDH1A1, ALOX5, AMD1, AMPD2, ANKHD1, ANKRD13A, ANKRD13D, ANXA1, AP1M1, AP2A1, APH1B, APLP2, APOBEC3A, APOL6, ARAP2, ARHGAP25, ARHGAP4, ARHGDIA, ARHGEF1, ARID1B, ARL4C, ARSA, ASAH1, ATE1, ATF6, ATM, ATP10D, ATP13A1, ATP1A1, ATP2B1, ATP6V0C, ATP6V1F, ATP7A, BATF3, BCAP31, BCL2A1, BCLAF1, BID, BIN2, BLOC1S6, BLVRA, BLVRB, BNIP3L, BOD1L1, BPTF, BRD2, BST1, BTG1, BTK, C11orf21, C12orf57, C19orf38, C1orf162, C5AR1, C9orf78, CACYBP, CALHM6, CALR, CAMK1, CAMK1D, CAP1, CAPG, CARS2, CASP5, CAT, CBFA2T3, CBFB, CCDC32, CCDC57, CCDC88C, CCM2, CCNT1, CCR1, CCT3, CD14, CD300E, CD302, CD4, CD46, CD47, CD52, CD63, CD68, CD79B, CD81, CD86, CD93, CDA, CDC42EP3, CDK9, CDKN1C, CDKN2D, CEBPA, CEBPB, CEBPD, CEBPZ, CFD, CHD9, CHMP1A, CHRAC1, CHST2, CIITA, CIMAP1B, CKB, CLEC2B, CLEC4F, CLEC7A, CLK1, CMIP, CMTM6, CNBP, CNOT4, COTL1, COX17, COX20, COX6C, CPNE1, CPVL, CSF1R, CSF3R, CSTB, CTSA, CTSC, CTSD, CTSL, CUX1, CWF19L2, CX3CR1, CYB5R4, CYBB, CYFIP2, CYP1B1, CYTH1, CYTH4, CYTIP, DDX21, DDX24, DDX3X, DDX60L, DENND3, DENND5A, DGLUCY, DGUOK, DHX37, DIAPH2, DICER1, DMXL2, DNAJA1, DNAJB1, DNASE2, DNPH1, DOCK5, DPM2, DPYD, DRAP1, DTX3L, DUS1L, DUSP1, DUSP5, DUSP6, DYNC1H1, DYNC1LI1, EEF1B2, EHBP1L1, EIF1B, EIF2AK2, EIF4A3, EIF5B, ELF2, EML4, ENY2, EPB41L3, EPSTI1, ERGIC1, ESYT1, EVI2A, EVI2B, EVL, FAM110A, FBRSL1, FCER1G, FCGR2A, FCGR3A, FCN1, FGD3, FGD4, FGR, FKBP15, FLAD1, FMNL2, FOS, FOSB, FOXP1, FPR1, FTH1, G3BP1, GABARAP, GADD45B, GAPDH, GBP2, GCC2, GCH1, GGNBP2, GIMAP4, GLUL, GNA13, GNG2, GNS, GPBAR1, GPI, GRAMD1A, GRK2, GSPT1, GSTO1, H1-4, H2AC6, HCST, HECA, HEG1, HERC5, HES4, HIF1A, HIPK3, HK1, HK3, HLA-DPA1, HLA-DPB1, HLA-DQA1, HLA-DQB1, HLA-DRA, HLA-DRB1, HLA-DRB5, HMG20B, HMGN3, HMOX1, HNRNPA3, HPSE, HSP90AB1, HSP90B1, HSPA1A, HSPA1B, HSPA5, HSPA8, ICAM2, ICAM4, IER5, IFI16, IFI35, IFI44, IFI44L, IFI6, IFIT1, IFIT2, IFIT3, IFITM1, IFITM2, IFITM3, IFNGR1, IGSF6, IKZF1, IL1B, IL21R, IL2RG, IL3RA, INSIG1, INTS6, IRAK3, IRF7, ISG15, IST1, ITGA4, ITGAL, ITGAX, ITGB1, JAK3, JUN, JUND, KCNE3, KDM1B, KDM2A, KIF21B, KLF2, KLF3, KLF4, LAIR1, LAP3, LENG8, LFNG, LILRA1, LILRA5, LILRB1, LILRB2, LNPEP, LPAR6, LPCAT1, LPCAT2, LRP1, LRRC25, LRRK1, LRRK2, LSM10, LST1, LTB, LY6E, LYN, LYNX1, LYPD2, LYZ, MACF1, MAFB, MAN1B1, MAN2B1, MAP3K11, MAPRE2, MARCKS, MARCKSL1, MAST3, MCL1, MEF2C, MEGF9, METRNL, MIDEAS, MIDN, MIF, MINDY2, MKKS, MLST8, MNDA, MRAS, MS4A4A, MS4A6A, MS4A7, MSN, MT-ATP8, MT-CO1, MT-ND4L, MT2A, MTSS1, MX1, MX2, MXD1, MYCBP2, MYD88, MYO9B, MYOF, N4BP2L2, NAAA, NABP1, NAGA, NAMPT, NAP1L1, NBEAL2, NBPF14, NCF1, NDFIP1, NDUFA11, NEDD9, NEURL1, NFATC1, NFE2, NFKBIA, NFKBIZ, NINJ1, NIPBL, NMI, NNT, NOP58, NR1D2, NR4A1, NUCLEOLIN, NUP214, OAS1, OAS2, OAS3, OGFRL1, OTULIN, P2RX1, PAG1, PAPSS2, PARP14, PARP9, PCMTD1, PDCD5, PDLIM5, PEA15, PECAM1, PFN1, PGD, PGLYRP2, PHACTR4, PHF11, PHF19, PHF20L1, PHPT1, PHTF2, PIBF1, PIK3AP1, PIK3CD, PIK3CG, PILRA, PLAAT4, PLAC8, PLAUR, PLD4, PLEC, PLEKHO1, PLSCR1, PLXNB2, POU2F2, PPIA, PPM1G, PPM1N, PPP1R10, PPP4R3A, PPP6R1, PRMT2IP, PRPF40A, PRR14L, PRRC2C, PSMB9, PSME2, PTCH2, PTGER4, PTPRE, PTPRJ, QSOX1, RABGAP1L, RAP1GAP2, RAPGEF1, RARA, RARS1, RASA1, RASA3, RASAL3, RASGEF1B, RASGRP2, RBP7, RCOR1, REPS1, RFTN1, RGS2, RHOB, RHOC, RHOF, RIGI, RIPOR2, RNASE6, RNF144B, RNF149, RNF213, RPL7, RPP21, RPS4Y1, RPS6KB2, RRAS, RRBP1, RUNX3, S100A10, S100A12, S100A4, S100A8, S100A9, SAMD9L, SAMSN1, SARAF, SASH3, SAT1, SAXO6, SCAF4, SCIMP, SCRN1, SEC14L1, SEC24B, SECTM1, SELPLG, SERPINB9, SH2B3, SH2D1B, SH2D3C, SH3BGRL, SH3BP2, SHISA5, SIGLEC1, SIGLEC10, SIGLEC9, SKIL, SLA, SLC12A9, SLC1A5, SLC25A37, SLC25A5, SLC25A6, SLC2A6, SLC35A3, SLC35E3, SLC35F5, SLC43A2, SLC44A2, SLC8A1, SLFN5, SMAD2, SMCHD1, SNED1, SNW1, SNX10, SNX9, SP110, SP140L, SPATA6, SPN, SPRED1, SQSTM1, SRBD1, SRRM1, SSH2, ST13, ST6GAL1, STAT1, STAT2, STIM2, STIP1, STK10, STK17B, STK24, STK38, SUN2, SVIL, SYNGR2, SYTL1, TAOK3, TBC1D8, TCF7L2, TES, TESC, THRAP3, TIMP1, TJP2, TK2, TMC6, TMEM123, TMEM154, TMEM176A, TMEM205, TMEM268, TNFSF10, TOR1AIP1, TPPP3, TRA2B, TRIM22, TRIM69, TRIO, TRPV2, TSC22D3, TSPAN14, TSPO, TTC14, TTC9C, TUBA1A, TUBA1B, U2AF2, UBASH3B, UBE2L6, UBN1, UBQLN2, UCP2, ULK2, USP15, USP32, UTRN, VAMP5, VASP, VCAN, VMO1, VPS35, VPS53, WARS1, WSB1, XAF1, YBX1, YPEL2, ZBTB7A, ZC3H13, ZEB2, ZFAND3, ZFAND5, ZFP36, ZFP36L1, ZFP36L2, ZMIZ1, ZNF106, ZNF207, ZNF652, ZNF703, ZNF706, ZNF800

Column: DataSheet_2.xlsx-GSEA_scSTAR-C1_CD8_T-Unnamed_1
Caption: of response to external stimulus, defense response and cytoskeleton organization ( Figure 5A and **Supplementary Table 2**)  Click here for additional data file
Genes (89): ABHD17A, ABI3, ACTG1, ALOX5AP, ARPC5L, ATP8A2, BATF, C1orf21, CACNA2D4, CCDC102A, CCND2, CD8A, CISD3, CLIC3, COLGALT2, CORO1B, COTL1, CTDNEP1, CTSC, DBNDD2, DNAJC15, DYNC2I1, EFHD2, EIF5A2, ELF4, ELOA, FAM114A2, FBXO44, FGL2, GNAL, GOLM1, GPATCH4, GSTP1, GZMA, HAVCR2, HEATR3, HLA-DPB1, IDH2, IFNG, INPP4A, INPP5K, JAZF1, KIF19, LAG3, LGR6, LTB4R, MLKL, MT1E, MT2A, MTSS1, MXRA8, NFIL3, NPRL2, OASL, PAFAH2, PCNT, PDGFRB, PLEK, PRDM1, PROK2, PSMA4, PTMS, PTPN18, PTPRM, RAP1GAP2, RBMX2, RGS10, S100A8, S100A9, S100B, SBK1, SCAMP4, SCNM1, SCP2, STMN1, SUSD1, TGFBR3, TM4SF19, TNFRSF1A, TOB1, TOGARAM2, TRMT10C, TSEN54, TTC16, TTLL11, TUBA1B, TUBB4B, ZSCAN32, ZYX

Column: DataSheet_2.xlsx-GSEA_scSTAR-C2_CD8_T-Unnamed_1
Caption: of response to external stimulus, defense response and cytoskeleton organization ( Figure 5A and **Supplementary Table 2**)  Click here for additional data file
Genes (72): ABLIM1, ACTN1, ARHGAP12, ARID1B, ATP8A1, BACH2, BMPR2, BOK, CARF, CCL4L2, CD8A, CEMIP2, CEP78, CERT1, COQ8B, CTDSP2, CXCR2, DENND4C, ENPP5, ERO1B, FASLG, FBLN2, FBXO32, FGR, FRYL, GFI1, GTF3C1, ITGA5, JAKMIP2, KLRC4, LNPEP, MED21, MINDY3, MMP28, MSL3, NECAP1, NPC1, NT5E, OSBPL7, OXNAD1, PALLD, PARP15, PI4KA, PIK3IP1, PRR5L, PSTPIP2, PTCH1, PTDSS2, RAB11FIP5, RAP2A, RETREG1, SELL, SETBP1, SIN3B, SLA2, SLAMF7, SLFN12L, SOX13, SSBP3, SYTL3, TBX21, TGFBR3, TMCC3, TMEM168, TRABD2A, TSHZ2, TTC14, VPS8, WDFY2, ZNF333, ZNF398, ZNF615

Column: DataSheet_3.xlsx-GSEA_scSTAR-C2_CD4_T-Unnamed_1
Caption: compared with the 61 scSTAR-C2 marker genes downregulated after treatment ( Figures S4A–C and **Supplementary Table 3**)  Click here for additional data file
Genes (59): ACTG1, ALDOA, ANXA5, ATP6V1F, ATXN7L3, C12orf75, C1orf162, CAPG, CCL5, CCND2, CD63, CD79A, CLIC1, CORO1B, CRIP2, CST3, CST7, CSTB, DNLZ, EMP3, FCER1G, FERMT3, FGFBP2, GAPDH, GPX4, GSTP1, GTF2F1, H4C3, HLA-DPB1, HLA-DRA, HOPX, HRH2, IFITM2, JPT1, LDHA, LY6E, MAP2K1, MID1IP1, MNDA, MYO1F, NCF1, NDUFB1, NKG7, PI16, PLEK, PPP1CA, PPP1R14B, PRF1, S100A10, S100A11, S100A6, SEC61B, SEC61G, SHMT2, TSPAN18, TXN, TYMP, TYROBP, VASP

Column: DataSheet_3.xlsx-GSEA_scSTAR-C3_CD4_T-Unnamed_1
Caption: compared with the 61 scSTAR-C2 marker genes downregulated after treatment ( Figures S4A–C and **Supplementary Table 3**)  Click here for additional data file
Genes (284): ACBD5, ACIN1, ACTN1, AFF2, AFF3, AGL, AIDA, AKAP9, ANKRD17, ANKRD26, ANKRD36C, ANXA2R, AOAH, ARHGAP32, ARL5B, ARMH1, ASCC3, ATG14, ATP2A2, ATP2A3, ATRX, BACH2, BAZ1A, BAZ2B, BBX, BCL11B, BCL2L11, BKGD, BPTF, BRWD1, BTBD7, BTN3A1, BZW2, CAMK2D, CAPRIN1, CARD8, CBX5, CCDC117, CCNT2, CCR7, CD84, CD8B, CD96, CDC40, CDC5L, CELA1, CENPK, CEP152, CEP295, CERK, CFLAR, CHD7, CHD9, CIRSR, CLDN5, CLDND1, CLEC2B, CMPK2, CNOT4, CNOT6L, CR2, CREB1, CTSO, CUX1, DAAM1, DDHD1, DDX31, DDX60L, DENND10, DENND4C, DFFA, DIP2A, DIS3, DMXL1, DNAH6, DNASE1, DOCK2, DPEP2, DYNC1H1, EDAR, EEA1, EEIG1, EFR3A, EIF2AK2, EIF3A, EP300, EPHA4, EPHX2, EPRS1, EPSTI1, ESCO1, ETAA1, FAM133B, FAM8A1, FBLN2, FHIP2A, FRA10AC1, FYB1, G3BP2, GALNT11, GALNT7, GATAD1, GATC, GBP2, GGCT, GIMAP5, GIMAP8, GMCL1, GPA33, GPATCH2L, GTF2I, GZF1, HECA, HELZ, HELZ2, HERC5, HERC6, HLTF, HNRNPU, HOOK1, IBTK, ICOS, IFI16, IFIT2, IKZF2, IL4R, INSIG1, IPCEF1, IRF1, IRF7, ITM2A, ITPKB, ITPR2, KAT6B, KBTBD2, KDM2A, KIAA0586, KIF5B, KLF3, KLHL6, KLRK1, KMT2C, KMT5A, LAMP3, LBH, LPAR6, LYST, MAP3K2, MBD4, MBP, MEF2A, MGAT5, MIS18BP1, MLXIP, MPRIP, MRI1, MRPS6, MSL1, MSL3, MTUS1, MYCBP2, MYOM2, N4BP1, N4BP2, NET1, NFE2L2, NIFK, NLRC5, NOC3L, NUB1, PARP12, PARP14, PARP15, PARP9, PCM1, PCNX1, PCSK5, PELI2, PHACTR2, PHIP, PLAC8, PLEKHA8, PLSCR1, PNPT1, PPM1K, PPP2R5C, PRKCB, PRRC2B, PTBP3, PTPN22, PYHIN1, RAB30, RB1CC1, RBL1, RC3H2, RETREG1, REXO2, RFTN1, RIN3, RNF125, RNF20, RPGR, RPP38, SAMD9, SAMD9L, SATB1, SEC63, SELL, SENP7, SERPINE2, SETD2, SH2D1A, SLAMF6, SLC16A7, SLC44A2, SLC5A3, SLC6A6, SLFN5, SMARCC1, SMC2, SPG11, SRSF6, SSBP3, STAT2, TBC1D4, TCAF2, TENM1, TERF2, THEMIS, THOC2, TIAM1, TIMMDC1, TMA16, TOX, TPR, TRABD2A, TRANK1, TRAPPC8, TRIM22, TRIM56, TRIP12, TSEN15, TSLIG2, TTN, UBALD2, UBE2E2, UBE2G2, UBE2H, UBE3C, UBR4, UBR5, UBTF, UBXN2A, UCP2, UPF2, UPF3B, URB2, USP10, USP47, UTRN, VEZT, VPS35, WBP4, WDR12, XAF1, XPC, XRN2, YEATS4, YTHDC2, ZBTB44, ZC3H12D, ZDHHC20, ZFR, ZFYVE16, ZKSCAN1, ZMIZ1, ZNF175, ZNF217, ZNF326, ZNF37A, ZNF557, ZNF708, ZNF800, ZNF83

Column: DataSheet_5.xlsx-GSEA_scSTAR-C2_Myeloid-Unnamed_1
Caption: and innate immune response (including JUND, CD68, HIF1A and CD14) ( Figure S6D and **Supplementary Table 5**)  Click here for additional data file
Genes (158): AGTRAP, ALDH1A1, ALOX5, APLP2, APOBEC3A, APOL6, ATP6V1F, BLOC1S6, BLVRA, BLVRB, BNIP3L, BST1, BTG1, CAPG, CARS2, CCR1, CD14, CD302, CD63, CD68, CD93, CDA, CEBPD, CIMAP1B, CLEC7A, CMIP, CNBP, CPVL, CSF3R, CTSA, CTSD, CYBB, CYP1B1, DDX60L, DIAPH2, DICER1, DMXL2, DNAJA1, DPYD, DTX3L, DUSP1, DUSP6, EIF2AK2, EPSTI1, EVI2A, EVI2B, FCGR2A, FCN1, FGR, FKBP15, FOS, FOSB, FPR1, GABARAP, GBP2, GIMAP4, GLUL, GPBAR1, GSTO1, HCST, HERC5, HIF1A, HPSE, IFI16, IFI35, IFI44, IFI44L, IFI6, IFIT1, IFIT2, IFIT3, IFITM3, INTS6, IRF7, ISG15, JUN, JUND, KCNE3, KDM2A, LAP3, LILRA5, LRP1, LRRK2, LY6E, LYZ, MARCKS, MCL1, MEGF9, MNDA, MS4A6A, MT2A, MX1, MX2, MXD1, NAMPT, NCF1, NDUFA11, NFE2, NFKBIA, NINJ1, NMI, NUP214, OAS1, OAS2, OAS3, OGFRL1, PARP14, PARP9, PGD, PHF11, PHF20L1, PLAC8, PLEKHO1, PLSCR1, PPP1R10, PSME2, PTCH2, PTPRE, QSOX1, RBP7, RGS2, RIGI, RNASE6, RNF149, RNF213, RPL7, S100A12, S100A4, S100A8, S100A9, SAMD9L, SASH3, SECTM1, SHISA5, SIGLEC1, SLA, SLC25A37, SLFN5, SMCHD1, SNX10, SP110, SQSTM1, STAT1, STAT2, STK17B, TK2, TMEM123, TMEM176A, TMEM205, TRIM22, TSPO, UBE2L6, USP15, VCAN, XAF1, ZFP36L1, ZFP36L2, ZNF207

Column: DataSheet_5.xlsx-GSEA_scSTAR-C3_Myeloid-Unnamed_1
Caption: and innate immune response (including JUND, CD68, HIF1A and CD14) ( Figure S6D and **Supplementary Table 5**)  Click here for additional data file
Genes (458): ABHD3, ABI3, ABRACL, ACTB, ADA, ADCY7, ADGRE1, ADGRE2, ADGRE5, ADISSP, AGPAT3, AMD1, AMPD2, ANKHD1, ANKRD13A, ANKRD13D, AP1M1, AP2A1, APH1B, ARAP2, ARHGAP25, ARHGAP4, ARHGDIA, ARHGEF1, ARID1B, ARL4C, ARSA, ASAH1, ATE1, ATF6, ATM, ATP10D, ATP13A1, ATP1A1, ATP2B1, ATP6V0C, ATP7A, BATF3, BCAP31, BCL2A1, BCLAF1, BID, BIN2, BOD1L1, BPTF, BRD2, BTK, C11orf21, C12orf57, C19orf38, C1orf162, C5AR1, C9orf78, CACYBP, CALHM6, CALR, CAMK1, CAMK1D, CAP1, CASP5, CAT, CBFA2T3, CBFB, CCDC32, CCDC57, CCDC88C, CCM2, CCNT1, CCT3, CD300E, CD4, CD46, CD47, CD52, CD79B, CD81, CD86, CDC42EP3, CDK9, CDKN1C, CDKN2D, CEBPA, CEBPB, CEBPZ, CFD, CHD9, CHMP1A, CHRAC1, CHST2, CIITA, CKB, CLEC2B, CLEC4F, CLK1, CMTM6, CNOT4, COTL1, COX17, COX20, COX6C, CPNE1, CSF1R, CSTB, CTSC, CTSL, CUX1, CWF19L2, CX3CR1, CYB5R4, CYFIP2, CYTH1, CYTH4, CYTIP, DDX21, DDX24, DDX3X, DENND3, DENND5A, DGLUCY, DGUOK, DHX37, DNAJB1, DNASE2, DNPH1, DOCK5, DPM2, DRAP1, DUS1L, DUSP1, DUSP5, DUSP6, DYNC1H1, DYNC1LI1, EEF1B2, EHBP1L1, EIF1B, EIF4A3, EIF5B, ELF2, EML4, ENY2, EPB41L3, ERGIC1, ESYT1, EVL, FAM110A, FBRSL1, FCER1G, FCGR3A, FGD3, FGD4, FLAD1, FMNL2, FOXP1, FTH1, G3BP1, GADD45B, GCC2, GCH1, GGNBP2, GNA13, GNG2, GNS, GPI, GRAMD1A, GRK2, GSPT1, H1-4, H2AC6, HECA, HEG1, HES4, HIPK3, HK1, HK3, HLA-DPA1, HLA-DPB1, HLA-DQA1, HLA-DQB1, HLA-DRA, HLA-DRB1, HLA-DRB5, HMG20B, HMGN3, HMOX1, HNRNPA3, HSP90AB1, HSP90B1, HSPA1A, HSPA1B, HSPA5, HSPA8, ICAM2, ICAM4, IER5, IFIT2, IFITM1, IFITM2, IFITM3, IFNGR1, IGSF6, IKZF1, IL1B, IL21R, IL2RG, IL3RA, INSIG1, IRAK3, IST1, ITGA4, ITGAL, ITGAX, ITGB1, JAK3, KDM1B, KIF21B, KLF2, KLF3, KLF4, LAIR1, LENG8, LFNG, LILRA1, LILRB1, LILRB2, LNPEP, LPAR6, LPCAT1, LPCAT2, LRRC25, LRRK1, LSM10, LST1, LTB, LYN, LYNX1, LYPD2, MACF1, MAFB, MAN1B1, MAN2B1, MAP3K11, MAPRE2, MARCKS, MARCKSL1, MAST3, MEF2C, METRNL, MIDEAS, MIDN, MIF, MINDY2, MKKS, MLST8, MRAS, MS4A4A, MS4A7, MSN, MT-ATP8, MT-CO1, MT-ND4L, MT2A, MTSS1, MYCBP2, MYD88, MYO9B, MYOF, N4BP2L2, NAAA, NABP1, NAGA, NAMPT, NAP1L1, NBEAL2, NBPF14, NDFIP1, NEDD9, NEURL1, NFATC1, NFKBIZ, NIPBL, NNT, NOP58, NR1D2, NR4A1, NUCLEOLIN, OTULIN, P2RX1, PAG1, PAPSS2, PCMTD1, PDCD5, PDLIM5, PEA15, PECAM1, PFN1, PGLYRP2, PHACTR4, PHF19, PHPT1, PHTF2, PIBF1, PIK3AP1, PIK3CD, PIK3CG, PILRA, PLAAT4, PLAUR, PLD4, PLEKHO1, PLXNB2, POU2F2, PPIA, PPM1G, PPM1N, PPP4R3A, PPP6R1, PRMT2IP, PRPF40A, PRR14L, PRRC2C, PSMB9, PSME2, PTGER4, PTPRJ, RABGAP1L, RAP1GAP2, RAPGEF1, RARA, RARS1, RASA1, RASA3, RASAL3, RASGEF1B, RASGRP2, RCOR1, REPS1, RFTN1, RHOB, RHOC, RHOF, RIPOR2, RNF144B, RNF149, RPP21, RPS6KB2, RRAS, RRBP1, RUNX3, SAMSN1, SARAF, SAT1, SAXO6, SCAF4, SCIMP, SCRN1, SEC14L1, SEC24B, SECTM1, SELPLG, SERPINB9, SH2B3, SH2D1B, SH2D3C, SH3BGRL, SH3BP2, SHISA5, SIGLEC10, SIGLEC9, SKIL, SLC12A9, SLC1A5, SLC25A5, SLC25A6, SLC2A6, SLC35A3, SLC35E3, SLC35F5, SLC43A2, SLC44A2, SLC8A1, SMAD2, SMCHD1, SNED1, SNW1, SNX9, SP110, SP140L, SPATA6, SPN, SPRED1, SRBD1, SRRM1, SSH2, ST13, ST6GAL1, STIM2, STIP1, STK10, STK24, STK38, SUN2, SVIL, SYNGR2, SYTL1, TAOK3, TBC1D8, TCF7L2, TES, TESC, THRAP3, TIMP1, TJP2, TMC6, TMEM154, TMEM268, TNFSF10, TOR1AIP1, TPPP3, TRA2B, TRIM69, TRIO, TRPV2, TSC22D3, TSPAN14, TTC14, TTC9C, TUBA1A, TUBA1B, U2AF2, UBASH3B, UBN1, UBQLN2, UCP2, ULK2, USP32, UTRN, VAMP5, VASP, VMO1, VPS35, VPS53, WARS1, WSB1, YBX1, YPEL2, ZBTB7A, ZC3H13, ZEB2, ZFAND3, ZFAND5, ZFP36, ZMIZ1, ZNF106, ZNF652, ZNF703, ZNF706, ZNF800

Column: DataSheet_4.xlsx-GSEA_scSTAR-C2_B-Unnamed_1
Caption: and immune system development (including CD24, CD27, FOS and ITGB1) ( Figure 7E and **Supplementary Table 4**)  Click here for additional data file
Genes (85): ACTB, ACTG1, AP3B1, APLP2, ARGLU1, ARHGAP17, ARMH1, ARPC2, ATP2A3, BACH2, BCL7A, BDP1, BRD7, BTG1, CAMK2D, CCDC69, CCND3, CD40, CD52, CD72, CDCA7L, CFL1, CTSZ, DBI, DBNDD1, DDX5, DEF8, E2F5, FCER2, FCMR, FOXO1, GAPT, H3-3A, HLA-DMB, HLA-DPB1, HLA-DRA, HMGN1, HNRNPH1, HNRNPR, HVCN1, IGLL5, IL4R, IRF7, ISG20, KIAA0040, KLF2, LAIR1, LAT2, LBR, LY86, MACF1, MAP3K8, MDM4, MEF2C, NIBAN3, NUCKS1, PCDH9, PLAC8, PLCL2, PLD4, PLEKHA2, PLPP5, PPP1R14A, PTPRCAP, RB1, RIOK3, RIPOR2, RNASE6, SH3BP2, SLC25A6, SLC50A1, SNX22, SPIB, STX7, SUB1, TCL1A, TMEM123, TMSB10, TMSB4X, TSPAN13, TSTD1, TXNIP, UCP2, UTRN, YBX3

Column: DataSheet_4.xlsx-GSEA_scSTAR-C3_B-Unnamed_1
Caption: and immune system development (including CD24, CD27, FOS and ITGB1) ( Figure 7E and **Supplementary Table 4**)  Click here for additional data file
Genes (65): ADAM28, AHNAK, AIM2, ANKRD36C, ANXA2, ARHGAP24, BACE2, BASP1, CAST, CD24, CD27, CD44, CD82, CHCHD10, COBLL1, COTL1, CRIP1, CTSH, DEK, EEF2, EGR1, FOS, GAPDH, GPR183, GRN, H4C3, HNRNPM, HSP90AB1, HSPA8, IER2, IRF1, ITGB1, KLF6, LTB, MARCKS, MARF1, MTDH, MZT2A, NME2, POU2F2, PRDM2, PREX1, RPL21, RPL36, RPS2, RPS20, RPS21, S100A10, S100A4, S100A6, SCIMP, SPTBN1, SSPN, TAOK3, TCF4, TKT, TLR10, TMEM154, TNFRSF13B, TSC22D3, TUBA1A, VIM, ZDHHC21, ZFP36, ZFP36L2
